Paper: PMC5325438
Source: Rummagene, which extracts columns of genes from supplementary tables. Genes are given as human symbols even where the study used another organism, and not in the table's order.

Column: oncotarget-07-64233.nxml--Target_GeneSymbol
Caption: Previous studies showed that P21, BCL2-associated athanogene **3**  Potential target genes of miR-345CACNA1CRAB27BCOL17A1TRIM58SAMD5FRAT1
Genes (6): TRIM58, SAMD5, FRAT1, CACNA1C, COL17A1, RAB27B
